Gene lists read by software from the paper's tables and supplementary files (Rummagene). Names were converted to human gene symbols, whatever the organism studied; row order is not kept.

Genes (5): TTN PITX2 SCN5A SYNPO2L SCN10A
Column: main.nxml--Candidate_gene_s
Caption: variants were significantly associated with PAC frequency at a false-discovery rate threshold of 5% (**Tables 2**)  Replication of selected variants previously associated with atrial fibrillationSCN5ASYNPO2LSCN5A, SCN10ASCN10ATTNPITX2

Genes (68): CAND2 SSPN SH3PXD2A SPATS2L BEST3 KCND3 KCNN3 SLC25A26 RPL3L CCDC92 NUCKS1 CREB5 IL6R DGKB KCNN2 C1orf185 AOPEP CASQ2 PTK2 TTN GOSR2 CEP68 SYNPO2L GNB4 FAM13B PPFIA4 KCNJ5 NEURL1 GMCL1 KIF3C USP3 XPO7 PKP2 SCN5A KCNH2 EPHA3 PITX3 CDK6 UST NAV2 ARHGAP10 ASAH1 CEP85L SMAD7 CAV1 SYNE2 CAMK2D FBXO32 SCN10A CDKN1A GJA5 KDM1B CFL2 TBX5 NACA AKAP6 PRRX1 ATXN1 TUBA8 IGF1R PHLDB2 ZFHX3 PITX2 MYH7 HAND2 REEP3 SLC9B1 POLR2A
Column: mmc5.xlsx-ST4-Unnamed_9
Caption: associated with PAC frequency at a false-discovery rate threshold of 5% (Tables 2 and **S4**)  Table S4. Association of 106 variants previously associated with atrial fibrillation with premature atrial contraction frequency, related to Table 2

Paper: PMC9576575
